Paper: PMC8686938
Gene lists read by software from the paper's tables and supplementary files (Rummagene). Names were converted to human gene symbols, whatever the organism studied; row order is not kept.

Column: JPBS-13-1244.nxml--Groups
Caption: One-way ANOVA revealed a nonsignificant mean difference between groups 1, 2, and **3**  “Master table showing mean and standard deviation between all the groups with superscripts”G1G2G3G4G5G6Total
Genes (5): CLIC1, GPANK1, PRB3, BAG6, C6orf47
